Paper: PMC5809864
Source: Rummagene, which extracts columns of genes from supplementary tables. Genes are given as human symbols even where the study used another organism, and not in the table's order.

Column: 12864_2018_4527_MOESM1_ESM.xlsx-Table_S1-Gene
Caption: a multivariate Cox proportional hazard regression model on the entire TCGA patients (Additional file **1**)  Figure S1, Figure S2, and Table S1. Prognostic potential of 6 sets of cell specific predictors in TCGA breast cancer patients, Cells belonging to the same type cluster together. (XLSX 801 kb)
Genes (200): CCDC18, CAPN2, ANKRD30A, FYB1, ATF3, PRKRA, FLOT2, DCDC2, PHIP, RNF187, SLC43A1, IKZF3, LENG9, PRNP, CENPU, CDC6, FABP5, SF3B6, CD37, NDUFC2, BHLHE41, MIEN1, SERPINA9, RPLP1, NR4A2, SINHCAF, BEX3, SPINK2, H2AC16, PSMB3, WAS, RGPD5, PASK, MAML2, SLBP, NBPF10, KPNA2, ID4, LAMTOR2, YBX3, STARD9, TBC1D3F, IFI44L, COX6C, NPIPB3, GLMP, FRMD4A, MSL1, RAB27A, HK2, GSTP1, PRPSAP2, CTTN, STAT2, ARPC1B, ANAPC16, EZH2, TMEM258, STK33, SLC27A5, GSTM3, TRPV3, MICAL1, RPL28, CEP170, MPO, TRAF1, RPS27, HSP90AA1, SLC7A2, ADAMTS20, EIF1, KISS1R, DNAJC10, TCEAL3, RNFT1, MT-ND5, TOMM7, RAC2, HSPA9, SLC25A39, MT-ND4L, WLS, MT1A, MASTL, MPZL3, RPL19, PPP1R1B, MMD, PIK3R5, NXN, SELENOT, COX8A, NOP56, COX7A2, LSP1, MRPL32, ODF2L, ERBB2, PNPLA2, HOXA3, CD79A, LITAF, SGK1, CLK1, SKP1, NGLY1, MT-CO3, TIMP1, MT-ND1, TPR, LBR, WIPF2, DEFB107A, MT-ND6, PRPF3, SLX1A, SIKE1, ESR1, CALD1, LMO4, RPSA2, MT-CO2, JTB, MZB1, SEMA4B, PSCA, ELOVL5, CDC73, ZFP36L1, STON2, FANCA, RNASE4, TUBG1, HMHB1, DDX18, RPL29, UPF2, CBX6, ZMYND8, ETF1, RO60, RPL13, PET100, CYBB, PIM1, CD47, CSTB, PLPP5, TANK, SH3BGRL3, CLSPN, NBPF14, SLC3A2, CD200, A1BG, SNRPA1, PKN1, DPP7, C19orf33, MGAT5, HCST, GASK1B, UBAP2L, AMFR, TMSB10, ENC1, GRB7, SLC71A2, SLAMF1, HLA-DRB5, PIAS4, VSTM2A, AGR3, CLEC2B, PAN3, RPL34, CHRAC1, DEFB107B, EEF2, KHDRBS1, MT-ND3, MFSD1, CLSTN2, CFAP44, CASC3, NPIPA1, NR4A1, RGS2, GNAS, MFN2, PSMB4, NRIP3, EAF2, CDK6, CIT, H2BC12, ANAPC10, ZFAND6, HSPA8
